Paper: PMC7596464
Gene lists read by software from the paper's tables and supplementary files (Rummagene). Names were converted to human gene symbols, whatever the organism studied; row order is not kept.

Column: BMRI2020-2148253.nxml--Types_of_TIICs
Caption: the two databases; here, we only expounded on the coincident results (Tables 2 and **3**)  Correlations between HSP90s gene expression and biomarker expression of subsets of TIICs in BRAC from the GEPIARB cellCD79AT cell (general)CD3ECD2Th1STAT4STAT1TNFIFNGTh2STAT6IL13STAT5ATfhIL21Th17IL17ATregCCR8TGFB1CD8+ TCD8BT cell exhaustionCTLA4LAG3TIM3GZMBNK cellKIR3DL3KIR3DL1KIR3DL2KIR2DS4NeutrophilsCCR7CD66bM1 macrophagesPTGS2IRF5M2 macrophagesVSIG4MS4A4ATAMCD68IL10MonocyteCD115DCHLA-DRAHLA-DQB1HLA-DPA1CD1CNRP1CD11c
Genes (39): CCR7 CCR8 CD1C CD2 CD3E CD68 CD79A CD8B CEACAM8 CSF1R CTLA4 DCX GZMB HAVCR2 HLA-DPA1 HLA-DQB1 HLA-DRA IFNG IL10 IL13 IL17A IL21 IRF5 KIR2DS4 KIR3DL1 KIR3DL2 KIR3DL3 LAG3 MS4A4A NRP1 PTGS2 STAT1 STAT4 STAT5A STAT6 STIM1 TGFB1 TNF VSIG4
